Paper: PMC6912539
Gene lists read by software from the paper's tables and supplementary files (Rummagene). Names were converted to human gene symbols, whatever the organism studied; row order is not kept.

Column: cells-08-01445.nxml--Name
Caption: validated using melting curves analysis. The primer sequences used for qPCR are shown in **Table 1**  Sequences of primer for RT-qPCR used in this studyCCN1CCN2COX2S1P1S1P3GAPDH
Genes (5): CCN1 CCN2 GAPDH MBTPS1 MT-CO2
